Paper: PMC6925188
Gene lists read by software from the paper's tables and supplementary files (Rummagene). Names were converted to human gene symbols, whatever the organism studied; row order is not kept.

Column: 41467_2019_13608_MOESM4_ESM.xlsx-Fig_4c-Unnamed_0
Genes (7): BCL2A1, CDKN1A, FAS, MDM2, PIDD1, RPRM, TNFRSF10B

Column: 41467_2019_13608_MOESM4_ESM.xlsx-Fig_5g-Unnamed_0
Genes (5): BBC3, CDKN1A, GADD45A, MDM2, PMAIP1

Column: 41467_2019_13608_MOESM4_ESM.xlsx-Supp_Fig_4b-Unnamed_0
Genes (11): APAF1, BAX, BBC3, BCL2A1, BTG2, CDKN1A, GADD45A, MDM2, PIDD1, PMAIP1, RPRM

Column: 41467_2019_13608_MOESM4_ESM.xlsx-Supp_Tab_1-Unnamed_5
Genes (89): ACTB, ADGRB1, APAF1, ATM, ATR, B2M, BAX, BBC3, BCL2, BCL2A1, BID, BIRC5, BRCA1, BRCA2, BTG2, CASP2, CASP9, CCNB1, CCNE1, CCNG1, CCNH, CDC25A, CDC25C, CDK1, CDK4, CDKN1A, CDKN2A, CHEK1, CHEK2, CRADD, DNMT1, E2F1, E2F3, EGFR, EGR1, EI24, ESR1, FADD, FAS, FASLG, FOXO3, GADD45A, GAPDH, GML, HDAC1, HK2, HPRT1, IGF1R, IL6, JUN, KAT2B, KRAS, MCL1, MDM2, MDM4, MLH1, MSH2, MYC, MYOD1, NF1, NFKB1, PCNA, PIDD1, PPM1D, PRC1, PRKCA, PTEN, PTTG1, RB1, RELA, RPLP0, RPRM, SESN2, SIAH1, SIRT1, STAT1, TADA3, TNF, TNFRSF10B, TNFRSF10D, TP53, TP53AIP1, TP53BP2, TP63, TP73, TRAF2, TSC1, WT1, XRCC5
